Source: Rummagene, which extracts columns of genes from supplementary tables. Genes are given as human symbols even where the study used another organism, and not in the table's order.

Genes (36): AHR MAGEA6 EIF3A RPS27A RPS10 GNB1 ARHGEF7 SDF2 RPL19 COX4I1 GNAS CANX PTTG1 LDHA KPNA2 RPL35 GLUL ENO1 PGK1 APLP2 CTSC GLTP RPS13 CAST RAC1 B2M RBX1 RPL10 AKR1B10 CYP1B1 FN1 CD59 RPS20 CRMP1 HSP90B1 CLDN1
Column: 1471-2407-13-44-S4.doc-0-Gene
Caption: From the previous five FSLs, 152 genes from our FSL were not reported. Similarly, 5**4**  Additional file 4The genes appeared twice or three times in the different forward- subtracted libraries of lung cancer by suppression subtractive hybridization  Click here for file

Genes (9): GSTP1 SET SPP1 TXNRD1 STAT1 EEF1A1 FTH1 TOP2A SNRPG
Column: 1471-2407-13-44-S4.doc-1-Gene

Genes (16): CD9 RPSA C4BPA ERGIC3 CCNDBP1 RIGI SDC1 FOXA2 TIMP3 CXCL17 DDR1 GPX3 HSP90B1 SCGB3A1 LPCAT1 TMSB4X
Column: 1471-2407-13-44.nxml--Gene; 1471-2407-13-44-S1.doc-0-Gene
Caption: As a first stage analysis, we selected **1**  Altered expression of the 16 genes in lung cancer tissues compared with their adjacent nonmalignant lung tissues using quantitative RT-PCR (q-RT-PCR)GPX3TIMP3CD9DDR1HSP90B1FOXA2SDC1C4BPASCGB3A1RPSAERGIC3DDX58CCNDBP1TMSB4XCXCL17LPCAT1

Genes (6): NACA ANXA8 GPX3 CEBPD CAV1 TPM3
Column: 1471-2407-13-44-S5.doc-0-Gene
Caption: available for us to obtain gene expression profiles [6-10]. From the previous five FSLs, 1**5**  Additional file 5The genes appeared twice in the different reverse-subtracted libraries of lung cancer by suppression subtractive hybridization  Click here for file

Paper: PMC3567939
